Paper: PMC12784601
Source: Rummagene, which extracts columns of genes from supplementary tables. Genes are given as human symbols even where the study used another organism, and not in the table's order.

Column: 13045_2025_Article_1762.nxml-Table_1-Reader
Genes (5): ALYREF, DALRD3, SARS1, SARS2, YTHDF1

Column: 13045_2025_Article_1762.nxml-Table_4-Modifier
Genes (10): ALKBH3, ALKBH5, FTO, METTL1, METTL8, TRMT10C, TRMT61A, VIRMA, WTAP, YBX1
